Paper: PMC9114883
Gene lists read by software from the paper's tables and supplementary files (Rummagene). Names were converted to human gene symbols, whatever the organism studied; row order is not kept.

Column: fcimb-12-798767.nxml--Symbols
Caption: Touch Thermal cycler (Biorad). Specific primers used in this study are listed in the **Table 1**  Primers sequences used for the RT-qPCRAntisenseCDH1ACE2TMPRSS2TMPRSS4NRP-1B0AT1ADAM-10ADAM-17AT1RMAS1MAS1LACTBPECAM-1/CD31F11R/JAM-ACx43OCLNHP2GAPDHB2M
Genes (11): MAS1, ACE2, MAS1L, GAPDH, ACTB, TMPRSS2, OCLN, AGTR1, B2M, CDH1, TMPRSS4
